Paper: PMC12513116
Source: Rummagene, which extracts columns of genes from supplementary tables. Genes are given as human symbols even where the study used another organism, and not in the table's order.

Column: mmc7.xlsx-s13-Table_S13_Venn_diagram_protein_list
Genes (398): DYNC1LI2, DNM2, ENPP5, ZBTB8A, RFC2, SEC23B, KCTD10, OSBP, RDH11, ZIC5, FAM120AOS, CEP55, SNTB1, ABCG8, ATG2B, ASB16, CSNK2A1, CDK19, CCND2, MAPRE3, CCDC137, PPIG, CDK4, ZBTB18, PRKAA1, MYC, NRBF2, ZBTB7B, ODF4, PXK, CLIC4, GPR75, ZNF417, BRWD1, SERINC3, YY1, UBB, POLR2D, SOX4, ARL17B, MID1IP1, DICER1, DPYSL2, SNX5, KREMEN1, F2RL1, ATP6V0D1, MYH11, MSANTD4, AGO3, EDN1, IGF2R, DAPK1, RPS27A, PLA2G12A, RNF11, KLF6, WIPF2, RAB34, FBXO28, HSPA8, RBM20, PURG, BMP3, RFX7, MET, MAPKAPK5, PDRG1, PPP6R1, CAMSAP2, GRB10, TIMM50, PSMB5, RFXAP, DLL4, KLHL21, ATP6V0E1, TRIM71, ZNF12, EREG, ACSL4, SEC16A, SFTPA1, BTF3L4, ZMAT3, KIF13A, MAP3K12, ZNF107, LIPA, RNF125, RAB5B, IL23R, IFITM1, CDCA4, TNRC6B, PHAF1, ZNF24, USP32, MED18, PTPN4, IL18, GJA1, UQCRB, PRUNE2, MASTL, HPRT1, SIGLEC9, FLYWCH2, NIPA1, RFT1, NF2, PDP2, TPP1, MCC, DDX6, POC1B-GALNT4, ACP6, ZNF154, DLC1, CEMIP2, MMGT1, MECP2, XIAP, ROMO1, HABP4, TGFBR2, NCAPD2, SLC31A1, SLC38A2, FZD6, GNPTAB, RBM23, KBTBD6, KDELR1, KLF4, RAB5A, CHERP, MAP3K9, NACC2, MTPN, TAC1, GPR82, TXNIP, PPARGC1A, DCBLD2, PIGG, MAP7, TNF, UBE2D2, UBC, SLC12A7, FKTN, ZNF678, TAOK1, MAVS, ATMIN, HOXB3, FOXQ1, BTBD3, MED8, S1PR2, TGFBR1, RAB11FIP1, ZBTB7A, SIK1, GPR161, GPRC5A, WNT10A, MBNL3, ARHGAP1, ARHGEF26, HOXD11, CALM2, AKIRIN2, ZFYVE9, MFF, FAM114A1, BMERB1, TNFRSF10B, CFL2, PPP1R14C, GMFB, RPF2, DTX4, SMTNL2, DCUN1D3, ARL6IP1, TSPAN3, OMD, ORC1, KCNB1, ARHGAP12, CDC50A, CAPRIN2, SLC38A9, SMOC1, SPART, TRIM4, STX16, SOX5, POLR1B, KIAA1191, SECISBP2L, PTEN, NAA50, ERBIN, ATP6V1B2, CCT6A, CYB5D1, PHF12, GP2, ZBTB4, NFIB, ESR1, CNOT4, PDZD11, ANKRD50, POP7, PPP6R3, HOXA10, CLIP1, ZNF711, LCLAT1, RLIM, TASL, QSOX1, MYLIP, MREG, STARD13, DUSP18, CERCAM, IGFBP5, QKI, BLCAP, PPP1R15B, PRPF38A, SMAD5, CCNA2, SLC46A1, RNF149, ZNF317, COX10, ATP6V1C1, THAP6, MEOX2, COX20, NIP7, APP, IPMK, TGFB1, SSTR2, ADARB2, NUS1, SRSF2, CUL3, THRA, JARID2, PRNP, VPS37B, RRAGD, MAFB, FXR1, MAPK1, PEX13, MIGA2, LDLR, RAG1, ACBD5, NFE2L1, ZNF431, POGZ, KLHL36, RBM43, IFNLR1, SF3A1, RAN, ZNF800, UBE2D3, DSTYK, SNTB2, ZNF354B, RPS15A, G6PC1, LZIC, GRSF1, PNRC1, VPS37A, USP13, NOM1, SNAPIN, ADM2, RPRD2, ZNF224, CHIC1, DLG5, CLCN3, LEFTY1, PTGR2, FAM217B, PPARG, DAD1, CYP20A1, MOCS2, MLEC, FIG4, PPARA, MB21D2, SLC35E2B, SMAD4, SAMD8, PRR23A, TMCO1, RAB14, GALNT4, PDGFRA, RPS6KA5, ACVR1, RO60, CHEK2, TCF7L2, CEP43, CEP170, PRPF4, LMLN, WDR31, CSF1, PLEKHF2, CBY1, IRF1, TRPC3, SUN2, RUNX3, IER3IP1, TRIM37, RBM27, PARP1, HBP1, RUNDC1, WASL, C4orf36, POFUT4, SLAIN1, SATB2, RACGAP1, OTUD3, STK38L, NABP1, TMOD3, CTSA, CCR6, ZNF620, ABCD2, SLC35E3, NKAP, PIGA, KLRD1, EGLN3, ZFYVE26, MBNL1, BTG1, PAFAH1B2, NPTX1, CDADC1, JMY, TENT2, PRRG4, ARSA, TERF2, WNK3, PLEKHS1, SLC10A3, MSMO1, CLEC12B, ZFPM2, BMPR2, ANKRD9, UBN2, NKAPD1, NARS1, MRPL52, ZNF529, C3orf18, HADHB, DEPDC1, PTPRG, CDK2AP2, ELL2, ENPP4, ATXN1, LILRA2, ATF7IP, STX6, TMTC1, EOGT, SALL3, HOXA5, TNRC6A, CINP

Column: mmc7.xlsx-s13-Unnamed_1
Genes (9): HADHB, APOB, PLTP, SLC25A6, FGG, HSPG2, ENO3, ZNF350, DSG1

Column: mmc7.xlsx-s13-Unnamed_2
Genes (307): PTPN1, EPB41L5, ASB12, HINT1, OPA1, KCNA6, MTTP, DPEP2, GAR1, PLTP, BRCA1, NES, IQGAP1, ITPRIP, ASB6, TRIM23, KIF7, TRIP6, OTUD4, AP2M1, NDUFV3, TXN, PTTG1, GFI1B, SLC18A1, B3GALT2, LZTS2, ADPGK, SMAD2, TNNI3K, PKP2, UCHL5, AP2B1, SAMD1, MCM5, TRIM28, MYH9, HECW2, GALNT7, SLC25A20, FBXO6, RNF11, ASB18, HADHB, APOB, VAMP2, CUL3, FGB, VHL, PUS7, RPL10L, UBC, PAX6, FGF7, SUOX, JUP, PKP1, HUWE1, PGAM1, TPI1, TIMM50, LRP6, PLSCR1, LAMA1, IQCB1, CHCHD4, TIMM10, RAD21, ATP6V0D1, RPL7A, MTUS2, CALCR, CCDC8, CUL7, INPPL1, TMPO, PSMA3, SYNDIG1, CUL1, PDIA4, GAN, TRIM63, MCM2, BAG3, RPS8, HSP90AB1, MED4, STIP1, DSC2, ENO3, RCC1, MYC, DSG1, ENO1, GPI, DSC1, ASB14, AHSA1, MAP1LC3A, SLC25A24, NME2, TUBG1, DUT, RDH11, APOA2, UQCRC1, TAGLN, ADD1, ERBB3, NMD3, DDX19B, MAP1LC3B, CHEK2, TAGLN2, PSAT1, VSIG4, HDAC5, EP300, LMNA, CEP76, HSPE1, ANLN, CDK2, ASB7, NTRK1, NAF1, FABP5, ALDH4A1, ATP1A1, HSPB2, FAF2, CLN3, GRK5, PLK1, TMEM41B, IGSF8, NDUFB8, P2RY14, AKR1B1, BGN, CHGB, USP53, DDOST, NEK1, KHDRBS2, ARX, FN1, LEO1, TAGLN3, SLC38A6, SEC61B, ICAM1, SLC39A4, P4HB, SMAD3, TTR, SKI, DERL1, RTF1, PDGFA, AKT2, ARFGAP1, TOMM20, CSNK2A2, MED23, GRB7, NID2, PEX19, APOA1, ATN1, ZNF350, FKBP1A, SOD2, ASCC1, KRTAP4-12, TIMM13, HSD17B10, ADRB2, MGMT, HADHA, FGG, TKT, NNT, SIRT4, ENO2, GABARAPL2, FKBP2, FGA, CHD9, UBL4A, NUP93, YIPF2, HNRNPA1, FAM187B, SEL1L3, PLIN2, PRELP, GLB1L2, ISLR, ASB8, PSMD14, FGFR3, PGAP1, GPX4, PPP6R1, SMN1, CAND1, TRAF1, NAAA, SCAF11, ESR1, CDKN1A, RBBP8, GRB2, ESRRB, UQCRC2, PKM, P2RY12, CUL4A, FGFBP1, STRN4, TK1, KRT31, MID2, PDGFB, HLA-F, VCP, CRKL, MZT1, EEF1A1, PKP3, GABARAPL1, CANX, PCYOX1, DES, LIPC, LCOR, UGT8, CA8, VIM, COPS5, ANXA7, HSPA5, PPP2R2A, PGK1, SMURF2, RPL10, NDRG1, UBXN1, GAPDH, CUL2, AUP1, PLAUR, APP, APOE, HSP90B1, SYVN1, ZBTB1, ALDH2, TINAGL1, ATF2, HSPG2, KPNB1, ATP1B1, NDUFA13, ATG101, MLF1, PGK2, USP1, PRDX4, GPC6, CAT, PAN2, PRSS23, SQSTM1, SIAE, VKORC1, CLGN, MAPK7, POLR3E, PMM2, YWHAE, PPIB, TIMM8B, TUBB1, CALR, COX17, EGFR, FKBP1B, FBLN2, NF2, CACNA1A, RPL10A, CDC37, TP53, RAP1B, TIMM9, SOD1, LRRC46, TMEFF1, SLC25A6, SEC61A1, F13B, DDA1, CCDC22, CLN5, TEKT4

Column: mmc7.xlsx-s13-Unnamed_3
Genes (13): CHEK2, MYC, ATP6V0D1, HADHB, NF2, UBC, RDH11, TIMM50, RNF11, PPP6R1, APP, ESR1, CUL3
